Source: Rummagene, which extracts columns of genes from supplementary tables. Genes are given as human symbols even where the study used another organism, and not in the table's order.

Genes (10): ANXA5 CD44 CYP7A1 FASN ITGAV LGALS3 LSS PDGFRA SPP1 SREBF1
Column: 12920_2024_Article_1848.nxml-Table_1-Name

Genes (242): ABHD18 ABHD6 ACOT4 ACSM3 ACSM5 ADH1B AKR1D1 ALAD ALAS1 ALDH8A1 ALKBH7 ANKRD46 ANXA5 APOLD1 ARFGAP2 ARHGAP18 ARL6IP6 ARPC1B ATP7B ATXN1 ATXN7L3B AVPR1A B3GAT3 BCO2 CA2 CCNB2 CD44 CD84 CDC37L1 CDC42EP5 CGNL1 CLDN12 COBL COL1A2 COL4A1 COL4A2 CREBL2 CSAD CTSC CYP26A1 CYP2E1 CYP2U1 CYP7A1 DAB2 DBN1 DBT DEK DESI2 DHCR24 DHRS1 DYNC1LI1 EDEM1 EFNB2 ELAC1 ELAVL1 ELP2 ENC1 EPCAM ERG28 ERLIN1 ESRP2 EXPH5 FABP4 FAM20C FAM8A1 FASN FLNA FMNL2 FMO4 FMO5 FNDC3A FOXA2 FOXRED1 FRRS1 GATA4 GLIPR2 GLS GLYCTK GNE GPR65 GPRC5A GREM2 GTSE1 H1-0 HAMP HAO1 HAVCR2 HEG1 HLF HMGB2 HMGXB3 HNF1A HOMER2 HPGD HS3ST3B1 HSPA2 IDO2 IER3 IGFALS INHBC INHBE INPP5B INTS10 IQCB1 ITGAV ITM2C JPT1 KCTD21 KDM8 KIAA1191 KIF2A KLC4 LAMC1 LAPTM5 LDHB LEAP2 LECT2 LGALS3 LHFPL6 LHPP LMAN1 LMAN2 LMO4 LMO7 LRRC3 LSS MAPK14 MET MFN2 MGLL MGP MMAB MMACHC MNDA MRPS2 MSMO1 MSN MTFR2 MTHFD2 MTMR4 MYL9 N4BP2 NAMPT NEDD1 NFIC NGEF NMRK1 NR1H3 NR1I3 NT5C2 NUP93 ONECUT1 PACS1 PAH PARP16 PARP9 PCNA PDGFRA PDIA4 PDIA5 PDK2 PDLIM7 PER2 PER3 PFKFB1 PHLDB2 PID1 PKM PODXL POLR1E PRKCD PROX1 PTPN12 PTPN3 QKI QSOX1 RBBP8 RBMS1 RGN RHOJ RNF152 ROCK1 RORC RPL22L1 RPN1 RPS24 SC5D SDCBP SELENON SEPSECS SERPINA6 SERPINA7 SFN SFXN5 SH3BGRL3 SHMT1 SLBP SLC13A3 SLC17A9 SLC1A2 SLC22A1 SLC22A3 SLC25A44 SLC2A2 SLC31A1 SLC35B1 SLC37A4 SLC43A1 SLC46A3 SLC47A1 SLC7A1 SMARCA2 SMC4 SMCO4 SORD SPCS2 SPP1 SPRED1 SPRYD4 SREBF1 STARD4 STARD5 TENT4A THRSP TMEM25 TMEM80 TMEM87B TMEM97 TNFRSF21 TNFSF10 TPST1 TST TTC38 TTC39C TTYH3 TUBA1B TYROBP UMPS YIPF6 YWHAZ ZC2HC1C ZCCHC24
Column: 12920_2024_1848_MOESM3_ESM.csv--gene_symbol

Paper: PMC10976682
